Paper: PMC4841762
Gene lists read by software from the paper's tables and supplementary files (Rummagene). Names were converted to human gene symbols, whatever the organism studied; row order is not kept.

Column: v1.xml-Table_2-Gene_symbol
Genes (39): AKAP12, ASPN, CALHM5, CCN6, CCPG1, CD81, CDC6, CDCA7, CERCAM, CHD7, CLEC11A, CYBRD1, DCTPP1, DKC1, ECM2, EFEMP2, EIF2S3, EPDR1, FGF7, FMOD, FXYD1, FZD6, GAS6, GRIP1, HNMT, HS3ST3B1, HYAL1, IL7R, ILF3, LMNB1, MACROH2A1, MTAP, NSD1, S100A16, SGCD, SHMT1, SLC1A1, SORBS2, TKTL1
